Paper: PMC11323592 (part 4 of 4)
Gene lists read by software from the paper's tables and supplementary files (Rummagene). Names were converted to human gene symbols, whatever the organism studied; row order is not kept.

Column: 13041_2024_1128_MOESM9_ESM.xlsx-Lee_DEGs-Gene
Genes (1416): OSMR, NDUFA5, BCL2L14, LRP2, CES4A, FAR1, INPP1, EIF3A, ENO1, CPOX, PIGN, NCOA7, FKTN, RAB4A, PLXNB1, PARP1, METRN, CACYBP, ZBTB4, AMN1, MTDH, NRXN3, SFSWAP, ME2, TNS2, GLUD1, SPATS2L, POU3F3, CNTNAP4, TRIM23, MAP1LC3B, EVI5L, SCG5, TMEM140, THRA, USH1C, MFN1, AFAP1L2, RAB21, OOEP, FERMT2, MSI2, SMC1A, MKRN3, RPL19, SPCS1, COX6B1, SFT2D1, MICU3, RPL18, ATP5PF, TSC22D4, NBPF15, DDX5, UBR5, ZNF565, RCN2, PCSK7, MYCBP2, MAPT, SMIM13, MAP4K3, PIGU, ZBTB43, TBCD, FAU, EYA3, MAML2, BAMBI, OPTN, SNX22, YBX1, NUDT3, MAGEH1, CDK2AP2, CLCN4, ZCCHC14, PGP, COMT, TESK2, HSD17B3, GTF3A, CPNE5, PTGDS, PLEKHH2, COX7A2, PNPLA8, SLC1A3, BANP, MPST, SPOP, HSPA4L, ZNF608, HSPA4, ESF1, PARD3, SH3GLB2, ZNF365, TMEM181, DNM1L, ITPK1, RPL10, TPST1, PCBP4, TNRC6A, PGAP1, TUBB, HID1, TFCP2, ZDHHC21, FCHO2, ZFPM2, BRD7, CCNT2, SHC4, LINGO1, NDUFAF6, PIM3, EIF4A2, ZMIZ1, HNRNPC, JAK1, BTF3L4, KIF13A, UNC79, RNF111, CROCC, KCTD7, EML2, CSF1, JAM3, RSBN1L, CTNNA3, ZBTB7A, KIF21A, ZNF471, SLC35B3, AFDN, MAP1B, CXXC5, RAD18, RGS6, BCAS1, NINJ2, EPRS1, UBE2E1, TCF7L2, TUFM, GNAO1, EPB41L3, LRPAP1, ADAP1, STAM, RNF220, CNP, NFX1, PANK3, ATOSA, TPR, RBFOX1, DDHD2, ADIPOR2, ILDR2, SALL1, RHOQ, PDE8B, TTBK2, DENND4A, ATP10B, PLPP1, TRAPPC13, RIC1, SPTBN1, TARS3, SARAF, SNX13, ZBTB38, ZRANB1, PROX1, CCDC50, CAPZA1, SLC25A6, ECHDC1, COL9A3, WSB1, MORF4L1, RPL24, DNAJC5, DBI, ENOSF1, MTF2, CARNS1, AHSA1, P4HA1, ASTN1, EFR3A, ARHGAP10, IMMP1L, NDUFB9, PMP22, NKX6-2, SELENOT, EMSY, OMG, APLP1, SPP1, EP300, DPY30, ATF2, SRGAP3, NLN, AGAP3, SLC39A6, SLC25A27, GNG3, TMA7, DNAH17, GIPC1, EIF4E, RPS9, ATG4B, RPS11, HINT3, ST13, YTHDC2, MAX, PLEKHB2, RPLP2, TRIM13, CADM4, GOLIM4, PHACTR4, NUMA1, GOLGA3, OGFRL1, ATG2B, ARRDC2, NRBP2, IBTK, XPO1, MBNL1, TPI1, TARDBP, SIRT2, RO60, PDE5A, FAM89A, MBTPS1, RGMB, TMCO1, RPL35A, DIXDC1, GRIK4, SSU72, SLC35F5, ATF4, CEBPD, ELAVL3, LRRTM2, OAZ1, ENAH, SIRPA, TUBA1A, INPP5A, S100A1, BRD9, TCEAL7, SH3D19, PRPF38B, FBXO28, PLSCR4, ITGA2, IGF1R, RTN4, B2M, RABL6, ARHGAP1, SAMD4A, LPIN2, CYRIB, PKM, MBOAT2, B3GAT1, PGRMC1, MATR3, RSRC2, MGST3, VCP, CHIC2, ZNF146, STAG2, PHF3, IFRD1, TSPAN7, BCAP29, TMEM125, PTPRS, CHD8, HYDIN, BNIP3L, VXN, SEMA4B, ZMYND8, ATP1B1, ST3GAL5, YY1, MLF2, TTLL5, ZNF33A, RPL23A, LENG8, MSL2, NUPR1, COG6, PNRC1, IPO13, AFAP1, KCTD3, PAQR6, COX4I1, ATP5F1A, DHX9, RABEP1, RPS6, RBMS3, KTN1, SEMA3C, AARS1, NDRG1, ANKRD11, RNF11, NICOL1, ITFG1, CUTA, GPX4, SCN2A, TENT4B, NSD3, NUAK1, NMT1, SPART, CCNI, PPM1K, BAALC, CCDC90B, NDRG2, ATP6V0E2, MAPK1IP1L, LDHB, MOG, ANKFN1, GNG12, NCKAP1, TMEM123, CRK, PAK2, HTATIP2, ETNK1, SMAD3, BCAS3, ABHD18, RELL1, RPSA2, PPP4R2, LBR, CRYAB, THY1, HLA-B, ZBTB41, ACYP2, S100B, GPR137B, ERI3, ATP6V0B, REEP5, RPL27A, HSP90B1, ATP11A, BBX, APBB1, ZBTB37, BEX1, SLIRP, ABR, PNKD, GFAP, PAXBP1, SORCS3, RNMT, PUM3, EEA1, LRRC58, HSPD1, MAGI3, YPEL3, NHSL1, OGT, SRPRB, RFX3, KAZN, CTCF, ZBTB16, GPT2, MAP2K4, RACK1, BCL6, NOL4, TMEM168, EIF5, LRCH2, EMC10, SPG7, CEP97, TMF1, TAF15, SERBP1, GJB1, PLOD3, TECPR2, XPO7, TJP2, KEAP1, XRCC4, WDR82, PIGC, SKP1, MT2A, ANKUB1, PAQR8, BBS9, ROGDI, TMEM245, MGAT4A, STX8, PEG10, NSMCE2, PYGO1, BACH1, SRRM2, RPL41, RIC3, ZFHX4, PCMTD2, CBR4, NDUFS7, PPP1R10, TMED5, PPP2R2B, OAT, BCAN, UTP23, SAFB2, CTDSP2, SANBR, PPP2R1B, PDCD6IP, SLC4A8, CD59, PTGR3, H2AZ2, CDKN1B, FAM219A, BRD2, PGK1, CHD4, NARS1, U2AF1, KBTBD11, ASPH, CHD2, PLLP, SLC25A46, IFI6, LRRTM3, CD82, RPL13A, AFF1, PDGFA, GPD1, RPL3, SEC62, IDH2, RAB3GAP1, ADAM23, CREBRF, IGF2R, MXI1, CERCAM, KIAA0586, TCF25, IDI1, RHBDL2, PKP4, MARCKS, SORBS1, COL9A2, PRKX, MIPOL1, LUZP2, RHOU, CCDC92, N4BP1, TMEFF2, ZNF652, ZNF189, PAAF1, PURA, ACTB, TPT1, TMEM230, GNA14, C3orf70, CC2D1A, CRIM1, NECTIN3, CAPZA2, ZNF680, GSN, NCOA5, RNF170, CNOT2, CEP95, CFL1, ARID4A, RAC1, CDKL1, CTIF, SLC25A13, ATP5IF1, PSD3, NAV3, HNRNPK, DNAJC21, RASGRF2, EIF1AX, BASP1, DSEL, PTOV1, TYW1, RIN2, KLF15, HSPA9, MT3, USP48, ACO2, HMG20A, TTYH1, GOLPH3, RALGAPA2, FOCAD, COL16A1, HMGB1, CDC42SE2, RCAN1, PTCH1, ZSCAN18, SUMF1, RANGAP1, RPL10A, HDAC4, EIF4G2, RLF, ZNF90, TRPC1, RTL8C, SCRN1, SLC7A14, RAB3IP, IKZF2, CPLANE1, FAM222B, ITGB3BP, RPL15, USP22, CPEB2, DNAJB1, PHLDB1, RXRA, SRSF3, DCAF6, HSPH1, KCNQ2, ASPHD1, HNRNPH3, PPID, RPS25, SERINC5, SLC3A2, ST3GAL4, PTN, ZFP14, TEK, CFTR, MRPS25, HBP1, PRPF6, KIF5B, USP40, LARS1, NDUFV1, IRF2BP2, SPSB1, AASDHPPT, SFPQ, TJAP1, SKIC8, BTG1, KLHL28, UQCRB, RPLP0, TPM1, ST3GAL6, TMEM135, TLE5, ZNF516, ITPRID2, RTKN, LDLRAD4, LIPA, FNBP1, EIF2S2, ADAM22, FXR1, PPWD1, RAB6A, BBIP1, WHRN, KHDRBS1, HP1BP3, RAB10, ATP5F1B, COL9A1, ZRANB3, PRP4K, RPL8, NUCLEOLIN, CD63, FILIP1L, IDH1, TMT1A, SAFB, SRSF2, NDFIP2, EIF4A1, NFE2L1, INTU, RPTOR, MMS22L, RBX1, LIN52, AIG1, TPPP, EIF1, FRMD4B, EGLN1, HEPACAM, SYNJ2, SLC25A4, TOM1L1, CACNB2, HNRNPUL1, ADCY8, RPS6KA2, SLC38A6, ATP6AP1, PRKCSH, SUGT1, KDM3B, EFCAB14, FDPS, HNRNPU, RBM33, ATP6V0E1, NACC2, SPNS2, SLC38A2, VMP1, DDX3X, ATXN3, HERC3, SCMH1, USP9X, SLC38A1, CLASP2, TMEM65, RAB14, TET2, GABARAPL2, THBS4, ZNF358, ANKRD40, NPDC1, URI1, ITM2C, ALDH3A2, LHFPL6, FTCDNL1, YWHAG, OR7A5, NKAIN2, BTBD8, LAPTM4A, NTN1, MIB1, DENND11, MYL6, CCT5, IFNAR2, NDUFS4, EPS15L1, SLC44A1, RBM17, MAP7D1, MINDY2, HSPB1, TSC22D3, PPDPF, TBL1XR1, CCSAP, SLF2, CBX5, BOD1L1, ECHDC2, RPS15, ZFYVE16, FUBP1, MAP3K7, TNIK, PHLDA3, SAT1, PITHD1, RAPH1, KANK4, CCP110, RYK, MTMR7, HSPA1B, COMMD1, FKBP8, ARL8A, ZNF106, GCSH, ANKRD12, GPC6, NTRK2, PDZD8, FBXO7, GLS, NAALADL2, UPK3B, HSP90AB1, ZBTB1, PTPN13, SCD, ATP10D, SMG1, CRYL1, INTS7, FAXDC2, RAD21, GPRC5B, AGPAT5, KAT6A, EXT1, BACE2, DOCK7, TCEAL4, GBF1, SUN2, NEK7, BAIAP2L2, ABCC5, GSTP1, HMGN3, PHTF2, SORT1, CRYBG3, SAMHD1, AASS, CRLF3, PXK, PRMT3, CDH11, APOLD1, PCNX1, TMEM151A, ALDH6A1, PRRC2C, LRIG1, SYNM, LIMA1, KATNAL2, ATL3, AMER2, CACUL1, ARHGAP35, BOK, C11orf96, TXNRD1, EPC2, GAS2, URM1, HCN2, BCLAF1, MLLT6, ZNF138, CERS6, ELAVL1, HTRA1, PRR4, LDB3, IFNAR1, PELI2, EEF2, PJA2, G3BP1, FOS, MEF2A, UVRAG, FEM1B, PTPRD, TMEM59, CHST3, RABAC1, SUMO1, GNA13, RECK, SPRED1, FBXO42, CLOCK, GSTK1, TASOR, LIFR, KDM3A, SOX10, HNRNPDL, CLDND1, PHC2, ETFDH, BMERB1, ERBIN, RHOC, CLDN12, STEAP1B, TUBB2B, KCNT2, SLC35D4, NUFIP2, HEPN1, ADSS2, PCBP1, GNG7, COX7C, MTREX, SMARCA5, RB1CC1, TAPT1, ARHGEF37, CDKL2, UPF3A, COXFA4, CHST9, PCBP2, GRAMD2B, PLEKHG1, PPP1R14A, RAP1A, PADI2, FAM229B, RPL6, SIK3, TCP11L2, BRD4, SCN9A, ITGB8, RPS27A, EGFR, ATP5F1D, NELL2, ITGA9, MAP2K2, RHOG, ZHX2, DHCR7, IGSF8, TANGO2, CANX, IFIT3, LMO4, OXR1, CSTPP1, TM2D3, UBN2, CNDP1, SLC38A9, OXSR1, USP39, HDGFL3, POM121C, CCT3, ZNF24, SPEN, TM7SF2, DTNB, RPS20, RAB1A, KCNQ1, ATP1B3, MAP2, IP6K2, WIPI2, MON2, STMN4, USP24, CBX3, EEF1D, DHCR24, TSHZ1, CLMN, ASAP1, SLC22A23, ANLN, MFSD11, STMN1, ATP6AP2, RSRP1, VPS13A, TXNL4A, KCNH8, PREX1, RAB5B, GALNT2, HDAC8, TAFA5, BHLHE41, FYRD1, TACC1, RNF10, FUS, ZFC3H1, CTSF, NCOA3, RPS23, PURB, TIAM2, PSMB7, TNK2, ARL8B, SAMTOR, CIRBP, TPP2, STAT2, RMND5A, SRP54, CIT, GRB10, RPAIN, LRP11, ANKRD10, ASPA, YTHDC1, CELSR2, DOCK1, TLE4, TKT, MAP4, ENSA, RAB11B, RPL37A, DPYD, TBC1D2, MMAB, VWA1, LRP1B, N4BP2L2, PPP1R16B, CSMD3, CD9, NRIP1, JAKMIP3, UPF3B, ELOVL1, STIP1, ATP2C1, H3-3B, BABAM2, SMCHD1, HMOX2, SQSTM1, IRS2, FNBP4, NKAIN4, ANO6, VPS37A, PIK3C3, SNRNP70, USO1, GREB1L, NEXMIF, KLF9, AHCYL1, HEATR5B, BRAF, SIL1, JMY, SCRG1, SPAG16, SACS, CCND1, NPC1, PLPPR5, DDX17, CAMK2N1, VSTM2B, ADAM17, HIBCH, RHOBTB3, RAP2A, TRMT10B, ORMDL1, SET, SRP9, TOMM7, SLC6A6, PLEKHB1, GALK2, EDA, SEZ6L2, RALGDS, IPO5, HS3ST5, PDK4, C11orf58, BPNT2, STAT3, PRKN, CDKN1C, VWC2, HLTF, DPH6, KDM4B, XRN2, TMEM9B, MRPS5, PTP4A2, NIPSNAP2, NENF, ABHD12, SAP30, PTTG1IP, HOOK2, RAB11FIP2, HIP1R, TMOD2, MAP3K13, CSMD2, PCNT, PCSK1N, NPTX2, PRKG2, AHCTF1, ACTR10, CD81, TOGARAM1, HYCC1, NHLRC3, ERCC6L2, SLC25A5, CMTM5, ASCC3, FKBP5, DYNLL2, SLC13A3, DAD1, PRRC2B, CSAD, SRSF5, EDF1, SOX2, RPLP1, TRAPPC12, DNAJB6, DDIT4, PPP1R21, KMT2A, NDUFS2, PDCD7, RAD23B, ARHGEF3, MLEC, CCNL1, PPM1A, PFKFB3, EPN2, DNHD1, NCOA4, EPS8, PCMT1, MCPH1, EVA1C, WASL, VEZF1, CYB5R4, HERC4, SYTL2, EFHD1, PDXDC1, BRI3, HNRNPM, YAE1, LEMD3, RRBP1, EHD3, IFI16, RBBP6, GOLGB1, HIVEP2, SLC35E3, SP4, LRRC7, AAK1, FOXO1, TIAL1, CBR1, ATP5MC2, OPALIN, DCUN1D1, PEA15, DIPK2B, GPR37L1, MBOAT1, ALKBH5, KDM5A, PHACTR3, NUDCD3, ANKAR, KIF5C, PARD3B, MAL, RASSF2, BMPR1A, SUB1, SSH2, ABCD4, KLHL21, ELMOD3, ACTR3, SERINC3, SLC1A1, ARHGAP17, MSRA, FGF2, CCDC66, DPYSL2, HSP90AA1, DAPK2, KDSR, HLA-A, CRB1, GNAI2, PLS3, STUB1, IL6ST, MIGA1, PPP2R3A, MPDZ, PSEN1, CREB5, FRYL, ZCCHC2, KCNK1, CXXC4, CD55, GNAI1, PRKD1, APLP2, RAB11A, CPNE3, MICU2, SH3GLB1, SEL1L, CALM1, CYB5B, TMSB4X, SMAD1, RPL32, LANCL1, USF2, GGT7, PSMA7, ARHGEF6, FEZ1, MYO18A, CHORDC1, SENP7, GALNT13, MEIS1, SYT11, CXADR, MROH9, NAA16, TMEM219, PTGES3, SPCS2, GET1, GKAP1, UBL3, MBP, MAMDC2, NEU4, SKI, SPATA22, ASIC4, SOS1, CSGALNACT2, NCOA1, CTTN, RPL13, SMIM14, WASHC3, GJC2, PIEZO2, MIA3, PTAR1, ALDOA, ILF3, ARIH2, TEAD1, RSBN1, NAA15, FGF1, KIF1A, PTBP2, ARHGAP20, CDYL, SCGB2B2, ENDOD1, MFAP3L, KHDRBS3, PACC1, CENPC, EGLN3, MYRF, TMEM184B, PSRC1, UBC, NUMB, PPP3CC, ARL2BP, TOMM20, EEF1A1, DEK, ARHGAP5, APOD, NFKBIA, CBX6, ATXN7L3B, PPP2CB, HADHB, COX5B, PKNOX1, CEP126, BEND7, AKAP11, AEBP2, C21orf91, LRRC1, KRT10, KATNIP, TCP1, PAPOLA, CDC27, KIAA0040, RELN, CEND1, MCCC1, BEX3, LRRC8D, BAZ1B, LRRFIP2, AGPAT4, PSIP1, RPL7, DLC1, DENND4C, SMAD5, TGOLN2, HAPLN2, H4C3, PNN, INPP5F, COX6C, PILRB, APOO, INTS10, ZNF800, DIP2C, RNF13, TPP1, UQCR10, ZKSCAN1, VPS28, PLPP4, TPPP3, ADAM12, DNAJA1, RGCC, UBA3, CSDE1, AFMID, PCGF5, BEX4, CLU, PTPRJ, PDE1C, FGF14, LAMP1, ODF2L, PTPN11, PTK2, PHYHIPL, KLF13, ARGLU1, MPC1, PDE8A, DDX24, CAST, AVL9, SPOCK1, ITCH, TRPC4AP, LDLRAD3, KCNK12, GNAS, CDC50A, PLAAT1, NCAM1, S100PBP, DNER, SRSF11, ANAPC5, TSC22D1, HSPA12A, RBM48, PSAP, CCDC14, ATP6V1H, VEZT, ZNF91, SNX25, UGDH, CEPT1, MDM4, SLC5A11, CSTF3, USP10, SLC25A3, DACT3, TRMT13, PDS5B, FASN, ASAH1, ZBTB44, RALBP1, DMTF1, PYGL, FTL, PHF21B, KATNBL1, SLC35F3, YWHAE, SH3BP4, CNTN3, PIK3CA, UBE2G2, YWHAB, PPFIA2, MRPS31, TP53TG5, CAMK2D, L3MBTL1, IGSF9B, POLR2F, CEP57, TFEB, NECAB1, LAMTOR5, MSH6, GPM6A, ERBB3, PON2, ZFAND5, RPS2, FKBP4, LSAMP, PTMA, ORC2, TMEM235, SVEP1, SMARCA2, SNX29, SHPRH, C12orf76, SON, AGO2, LPCAT2, ZNF609, UNC5C, SPG11, PHAF1, ANKRD13C, RAB7A, WBP2, RGS12, FAM184B, PLEKHA6
